Paper: PMC8048188
Gene lists read by software from the paper's tables and supplementary files (Rummagene). Names were converted to human gene symbols, whatever the organism studied; row order is not kept.

Column: 12864_2021_7592_MOESM1_ESM.xlsx-SuppTableS3_DEU_SP_hour168v72-Sprot_Gene
Caption: are provided in [8]. Functional analyses for DEU are provided in detail in the **Supplementary Materials**  Additional file 1: Supplementary Table S1. Differential exon usage (DEU) at 168-h between the Central Valley and San Pablo populations of Sacramento splittail (Pogonichthys macrolepidotus). Only the 75 of 189 genes that showed significant DEU in this comparison and had annotations are included here, sorted by ascending false discovery rate-adjusted p-values (q value). Supplementary Table S2. Differential exon usage (DEU) between hours 168 and 0 for the San Pablo San Pablo population of Sacramento splittail (Pogonichthys macrolepidotus). 630 genes showed significant DEU in this comparison, but only the 199 with annotations are included here, sorted by ascending false discovery rate-adjusted p-values (q value). Supplementary Table S3. Differential exon usage (DEU) between hours 168 and 72 for the San Pablo San Pablo population of Sacramento splittail (Pogonichthys macrolepidotus). 1319 genes with annotations are included here, sorted by ascending false discovery rate-adjusted p-values (q value)
Genes (614): AACS, ABCB8, ABCD4, ABHD6, ABI1, ABI3BP, ACADM, ACAP2, ACAT1, ACBD6, ACOX1, ACOXL, ACSF2, ACSL4, ADAR, ADCK2, ADGRV1, ADK, AEBP2, AFF4, AGAP1, AGO3, AHCTF1, ALDH18A1, ALG3, ANAPC5, ANLN, ANO10, ANO5, AP1G1, AP1G2, AP2A2, APBA1, APTX, AQR, ARF3, ARMC9, ARSG, ARSK, ASPG, ATF4, ATG4B, ATL3, ATP6V0A1, ATP9B, ATR, AVIL, BAG6, BCL7A, BEND2, BHMT, BIN3, BIRC6, BRD4, BTAF1, C21orf91, CAMKV, CAND1, CARM1, CASP6, CBLB, CBX4, CBX8, CCAR2, CCDC6, CCM2, CCNB2, CCNL1, CCNT1, CCPG1, CD22, CD302, CDAN1, CDC23, CDHR1, CDIPT, CDK15, CDK2, CELF4, CEMIP2, CHD1L, CHKB, CHMP5, CHPT1, CHUK, CIAO1, CIPC, CLIC4, CLIP1, CNOT1, CNOT2, CNOT4, CNTN5, COG1, COG6, COG7, COL4A3, COPB1, COPG2, COQ8B, CRBN, CREG2, CRIM1, CRY1, CSN2, CSNK2B, CSPG4, CUL1, CUL2, CUL3, CUL4B, CUL5, CUL9, CWF19L1, DAZL, DBF4, DBP, DCLK2, DCTN4, DDX3X, DDX46, DECR2, DESI1, DFFB, DGAT1, DGKA, DGKD, DGKE, DHCR7, DHX35, DISP1, DKK1, DLD, DLG1, DMXL2, DNM1L, DOCK4, DOCK5, DPH2, DPP4, DTX1, DTX2, DTX3L, DTX4, DXO, ECM1, ECT2, EDEM3, EDRF1, EFHD2, EFNB2, EHD3, ELOB, ELP2, EMC1, EMC3, ENPP6, EPC1, EPC2, ERAP1, ERCC3, ERVMER34-1, ESCO2, ESYT1, ETHE1, ETNK1, ETV4, EWSR1, EXOC5, EZH2, FAIM2, FAM3C, FAS, FBLN1, FCHO2, FEZ2, FGFR4, FLOT2, FNTB, FOXF1, FREM1, FRRS1, FRY, FSD1, FYN, GAB1, GALC, GANAB, GET4, GGA3, GHDC, GINM1, GLYR1, GNAI1, GNL3, GON4L, GPT, GRHL1, GRIP2, GSAP, GSKIP, GSX1, HACE1, HCCS, HDHD5, HELZ, HERC1, HERC3, HHLA2, HIF1A, HIPK3, HIRA, HMX3, HSPA1A, HTR1B, HTR5A, HTT, HYAL2, ICA1L, ICE1, ICE2, IDE, IDH3B, IFI44, IGSF3, IKZF5, IL21R, IL6R, ING4, INTS14, INTS5, IPO9, IRAK3, IREB2, IRF6, ISM2, ITPK1, ITPKB, ITPR3, IVD, JAK1, JMJD6, KAT7, KCNE1, KDM1A, KDM2B, KDM8, KIAA1217, KIF22, KIF5B, KIF7, KLF12, KLHL3, KNTC1, KPTN, L1CAM, LAMB4, LAMC1, LAMP2, LARP4, LAS1L, LDLR, LEMD3, LGMN, LGR4, LIN9, LMF2, LRCH2, LRFN1, LRIT2, LRRK1, LTN1, LZTS2, MADD, MAEA, MAK, MARF1, MASTL, MBD1, MBD5, MBOAT7, MECOM, MED14, MELK, MEPCE, MFN1, MFSD1, MFSD8, MGLL, MICU1, MIDN, MIER3, MLF2, MLXIP, MOB3C, MOCOS, MPHOSPH9, MRE11, MRTFA, MSL1, MTG1, MTMR2, MTMR8, MTSS1, MTX3, MX2, MYLK3, MYNN, MYO1C, MYOC, MYRIP, NAA40, NARF, NAT10, NAT9, NAV3, NCBP2, NCOA2, NDRG2, NECTIN3, NEDD9, NEK8, NFIL3, NFIX, NFKB1, NFS1, NFU1, NLRC5, NMD3, NOMO1, NOX4, NPC2, NPHP3, NPL, NPLOC4, NRDC, NUDT5, NUFIP2, NUP88, NUP98, OAF, OCLN, OGA, OPA1, OSTF1, OSTM1, P3H3, P3H4, PAFAH1B1, PAK1, PAN2, PANK1, PARP4, PATL1, PATZ1, PBK, PCCB, PCID2, PDCD4, PDE4B, PDE7A, PDGFA, PDIA5, PDK2, PDPR, PDZD8, PEG10, PEPD, PER1, PEX13, PEX16, PHC1, PHF8, PIAS1, PIAS4, PIF1, PIGG, PIGN, PIGU, PIM2, PKDCC, PKN2, PLD3, PLK4, PLPBP, PNPO, PNRC2, POC1A, POLR2L, POP5, POSTN, PPM1D, PPP1R12A, PPP6R2, PREX1, PRG4, PSD3, PTBP1, PTK2, PTPRC, PTPRF, PTPRU, QPCTL, QSER1, QSOX2, RAB13, RAD21, RADIL, RARA, RASA3, RBBP4, RBBP6, RBCK1, RBM22, RBM24, RBM26, RBM27, RBM41, RBMX, RC3H1, RENBP, RER1, RGL1, RGP1, RHBG, RHOT2, RHPN2, RIC8A, RIF1, RIN2, RINT1, RIOK1, RMDN3, RMND1, RNF44, ROCK1, ROCK2, ROGDI, ROR2, RRP12, RTCA, S1PR3, SCEL, SCN2B, SCPEP1, SDHB, SEC63, SESN3, SETD3, SF3B3, SFXN1, SGIP1, SGK1, SGPL1, SGSM3, SHE, SHH, SHOC2, SHQ1, SIK3, SKIC3, SKIC8, SLC30A5, SLC30A9, SLC31A2, SLC35C1, SMAD1, SMAD5, SMC5, SMG1, SMOX, SMPD1, SNX14, SNX25, SNX29, SOCS6, SORT1, SOX14, SP8, SP9, SPAG1, SPCS2, SRP54, SRSF2, ST7L, STAC3, STAG2, STAP1, STAT1, STIM1, STK26, STK3, STX12, SUPV3L1, SVOPL, SYMPK, SYN2, SYVN1, TADA3, TAF1B, TAF2, TAF6, TAF6L, TAMALIN, TBCE, TBP, TCF12, TEK, TENM3, TENM4, TET2, TEX10, TEX2, TFG, TGFB1, TGM2, THOC1, TJAP1, TLE1, TLE2, TLK2, TLN1, TMC7, TMEM259, TMEM63C, TMPPE, TMTC1, TMTC3, TNIK, TNIP1, TNS3, TOM1, TONSL, TOP2A, TOP2B, TOX2, TPR, TPRA1, TPRG1L, TPTE2, TRADD, TRAF6, TRAPPC14, TRIM71, TRIO, TRIP12, TRMT1, TRMU, TRPM4, TSR3, TSTD1, TSTD2, TTC13, TTC7B, TTLL3, TTLL6, TUBGCP6, TUT7, TWNK, TXLNA, U2AF2, UBE2Z, UBE4A, UBR1, UBR2, UBR4, UBR7, UBTF, UBXN7, UCP2, UFD1, UFM1, UHMK1, ULK1, UNKL, UPP1, USP9X, UTP20, UXS1, VAMP3, VAT1, VAV2, VPS16, VPS18, VPS35, VPS45, VRK1, VWA7, WAC, WAPL, WASF2, WBP11, WDR19, WDR24, WDR45B, WDR82, WDR91, WNK1, WTIP, WWOX, WWP2, XDH, XKR6, XRN1, YIF1A, YIF1B, YIPF1, YIPF4, ZBED1, ZHX2, ZMIZ1, ZMYM2, ZNRF3, ZW10
